Paper: PMC10607339
Gene lists read by software from the paper's tables and supplementary files (Rummagene). Names were converted to human gene symbols, whatever the organism studied; row order is not kept.

Column: ijms-24-15363.nxml--Gene_ID
Caption: azoospermic patients and one oligozoospermic patient, while no mutation was displayed in fertile patients (**Table 2**)  The point mutation of genes in infertile men shown in red square (■); the point mutation of genes in fertile men shown in black square (■). (Azoo: azoospermia; Oligo: oligozoospermia)S06SPATA16rs1515442rs1515441CFTRESR1TEX11rs4844247LHBUSP26rs41299088ARGNRH1NR5A1ANOS1rs2229013
Genes (8): PPT2, PRB3, MSH5, CLIC1, WHR1, GPANK1, BAG6, C6orf47
